Source: Rummagene, which extracts columns of genes from supplementary tables. Genes are given as human symbols even where the study used another organism, and not in the table's order.

Genes (2460): A2ML1, A4GALT, AASDH, ABCA1, ABCA10, ABCA6, ABCA7, ABCA8, ABCB1, ABCB11, ABCB4, ABCB6, ABCB9, ABCC10, ABCC2, ABCC4, ABCC9, ABCE1, ABCG2, ABCG4, ABHD1, ABHD17C, ABL2, ABT1, ACAA2, ACACB, ACAD10, ACADS, ACAN, ACD, ACKR2, ACKR5, ACSBG1, ACSS2, ACTL10, ACTL6B, ACTMAP, ACTR1A, ACVR1C, ACVRL1, ACYP2, ADAM33, ADAMTS13, ADAMTS17, ADAMTS3, ADAMTS6, ADAMTSL2, ADAMTSL3, ADAMTSL4, ADAP1, ADCY3, ADCY9, ADD1, ADGRG1, ADGRG3, ADGRG5, ADGRG6, ADH1A, ADH1B, ADH4, ADH5, ADH6, ADM5, ADORA2A, AEBP1, AFDN, AFF1, AFG2A, AFG2B, AFP, AGAP4, AGBL2, AGBL5, AGFG2, AHI1, AHNAK, AIFM3, AK1, AK3, AK5, AKNA, AKR1A1, AKT1, AKT1S1, ALB, ALDH16A1, ALDH1A1, ALDH1A2, ALDH2, ALDH8A1, ALDOA, ALDOC, ALKBH2, ALOX5, ALPK2, ALPP, ALX3, AMFR, AMPD2, AMZ1, ANAPC10, ANAPC13, ANAPC5, ANAPC7, ANGPTL1, ANGPTL3, ANGPTL8, ANK1, ANKDD1A, ANKDD1B, ANKRD13A, ANKRD17, ANKRD31, ANKRD33, ANKRD52, ANKS1A, ANKUB1, ANKZF1, ANXA3, ANXA7, ANXA9, AP1G1, AP2B1, AP3D1, AP4E1, AP4M1, APC, APOA1, APOA4, APOA5, APOB, APOC1, APOC2, APOC3, APOC4, APOE, APOF, APOLD1, APRT, ARAP1, ARF5, ARHGAP45, ARHGAP8, ARHGEF12, ARHGEF19, ARHGEF2, ARHGEF28, ARHGEF3, ARL17A, ARL17B, ARL2BP, ARL3, ARL6IP4, ARMC9, ARNT, ARPC3, AS3MT, ASB3, ASH1L, ASPM, ASTN1, ATAD1, ATF7, ATG16L1, ATG16L2, ATG4C, ATG9A, ATP10B, ATP11B, ATP13A1, ATP13A2, ATP1B2, ATP1B3, ATP2A2, ATP2B1, ATP5F1B, ATP5F1E, ATP5MC1, ATP5MC2, ATP5MF, ATP5MF-PTCD1, ATP5MK, ATP6V0D1, ATPAF2, ATRAID, ATXN1, ATXN10, ATXN1L, ATXN2, ATXN3, ATXN7, ATXN7L3, AUH, AURKB, B3GALT4, B4GALNT3, B4GALT1, BABAM2, BACE1, BAG5, BAIAP2, BAK1, BANF1, BAZ1B, BAZ2A, BAZ2B, BBC3, BBS2, BCAM, BCAS3, BCAT2, BCKDHB, BCL2, BCL2A1, BCL2L12, BCL3, BCL6, BCL7B, BDH2, BDNF, BET1L, BFSP1, BGLAP, BHLHA15, BLNK, BLOC1S3, BLTP2, BLTP3A, BMP2K, BMP6, BMP8A, BOC, BOLA1, BOP1, BORCS7, BORCS8, BORCS8-MEF2B, BPTF, BRAP, BRCA2, BRK1, BSND, BSX, BTAF1, BTN1A1, BTN2A1, BTN2A2, BTN3A1, BTN3A2, BTN3A3, BUD13, BUD31, BYSL, C10orf95, C12orf43, C12orf76, C14orf39, C16orf86, C17orf107, C17orf58, C18orf32, C19orf38, C19orf44, C1QTNF4, C1QTNF5, C1S, C1orf146, C1orf185, C20orf144, C20orf173, C2CD2L, C2CD4A, C2orf68, C2orf72, C3orf49, C4orf17, C4orf36, C9, CAB39, CABIN1, CABLES1, CABP1, CACFD1, CACNA1C, CACNA1D, CACNB2, CAD, CALCOCO2, CALHM1, CALHM2, CALM3, CALR, CALR3, CAMK1D, CAMK2B, CAMK4, CAMKK2, CAMTA2, CAPN11, CAPZA1, CARD14, CARD9, CARM1, CARMIL1, CARMIL2, CASC3, CAST, CASZ1, CATSPER1, CBFA2T2, CBFB, CBL, CC2D2B, CCDC116, CCDC12, CCDC121, CCDC125, CCDC13, CCDC152, CCDC158, CCDC159, CCDC163, CCDC17, CCDC18, CCDC40, CCDC47, CCDC63, CCDC66, CCL22, CCNB1, CCND3, CCNJ, CCT3, CD302, CD36, CD46, CD68, CD79B, CDC123, CDC42, CDC42BPB, CDC6, CDH1, CDH3, CDK10, CDK12, CDK2, CDK2AP1, CDK5RAP1, CDK6, CDK7, CDK8, CDKAL1, CDKN1B, CDKN2C, CDON, CDT1, CEBPA, CEBPG, CEBPZ, CELA3A, CELF1, CELF5, CELSR2, CENPA, CENPH, CENPO, CENPT, CEP120, CEP164, CEP250, CEP85L, CEP89, CERS2, CERS6, CERT1, CES1, CETP, CFAP184, CFAP20, CFAP44, CFAP65, CFAP70, CFAP73, CFH, CFHR1, CFHR2, CFHR3, CFHR4, CFHR5, CFI, CFL1, CGREF1, CHAC2, CHCHD7, CHD1L, CHD6, CHD8, CHLSN, CHMP1A, CHMP4A, CHMP6, CHRD, CHRNE, CHST4, CHSY3, CILP2, CIMAP1A, CIMAP1B, CIMIP4, CIRSR, CISD2, CIT, CKB, CKS1B, CLCN2, CLCNKA, CLCNKB, CLDN11, CLDN14, CLIP2, CLK2, CLMP, CLPSL1, CLPSL2, CLPTM1, CLTC, CMIP, CMTM5, CNBD2, CNBP, CNGB1, CNGB3, CNN2, CNNM1, CNNM2, CNPPD1, CNPY2, CNPY4, COA8, COL4A1, COL4A2, COL5A3, COLEC11, COLGALT2, COMMD2, COMMD4, COMMD6, COPB1, COPG1, COPZ1, COQ10A, COQ5, COQ8A, COQ8B, CORO1C, COX15, COX18, COX19, COXFA4L3, CPEB3, CPLANE1, CPLANE2, CPLX3, CPN1, CPNE1, CPNE2, CPNE3, CPNE4, CPPED1, CPS1, CPSF2, CPSF4, CPT1C, CPZ, CR1L, CRB1, CREB5, CRELD1, CRIM1, CRIP1, CRIP3, CRKL, CRLF1, CROCC, CROT, CS, CSF1, CSF3, CSGALNACT1, CSH1, CSH2, CSHL1, CSK, CSMD1, CSNK2A2, CST6, CTC1, CTCF, CTRL, CTSA, CTSK, CTSS, CTSZ, CUL7, CUTA, CUTC, CUX2, CWC25, CWF19L1, CX3CL1, CXCL16, CXCL2, CXCL3, CXCR1, CYFIP2, CYP11B1, CYP11B2, CYP17A1, CYP19A1, CYP1A2, CYP26A1, CYP26B1, CYP26C1, CYP2A6, CYP2A7, CYP3A4, CYP3A5, CYP3A7, CYP7A1, CYP8B1, DAB2, DAGLA, DAND5, DAO, DAP3, DARS1, DAXX, DCAF12, DCAF16, DCP2, DCPS, DCST2, DCUN1D1, DDT, DDTL, DDX28, DDX42, DDX54, DECR2, DEF6, DEPDC1B, DGAT1, DGAT2, DGKA, DGKB, DGKD, DHODH, DHRS13, DHRS9, DHX38, DHX40, DIPK1A, DIS3L2, DLG5, DLK1, DLK2, DMPK, DMRTA2, DMWD, DNA2, DNAAF3, DNAH11, DNAJA4, DNAJB2, DNAJB4, DNAJC27, DNAJC5G, DNAJC9, DNASE2, DNLZ, DNM2, DNM3, DNMBP, DOC2A, DOCK6, DOCK7, DOK4, DOK7, DOT1L, DPAGT1, DPEP1, DPEP2, DPEP3, DPH1, DPM2, DPM3, DPY19L4, DPYSL5, DR1, DRAM1, DRC10, DRC12, DRC3, DRG2, DSCAML1, DSTN, DTX1, DUS2, DYM, DYNLT1, DYSF, E2F1, E2F3, ECD, ECM1, ECPAS, EDC4, EDEM2, EDN3, EEIG1, EFCAB13, EFEMP1, EFHD1, EFNA1, EFNA3, EFR3B, EFS, EGF, EGLN1, EGLN2, EHBP1, EHBP1L1, EIF1AD, EIF2AK3, EIF2B4, EIF2B5, EIF4A1, EIF4A3, EIF4B, EIF4E, EIF4EBP1, EIF5A2, EIF6, ELAPOR1, ELMO3, ELN, ELOVL4, ELOVL6, ELOVL7, ELP6, EMC3, EMG1, EMILIN1, EMILIN3, EML2, EML6, ENDOG, ENG, ENKD1, ENO3, ENPEP, ENSA, ENTPD4, ENTPD7, ENTR1, ENTREP3, EPAS1, EPB41L4A, EPHA2, EPHB4, EPO, EPOR, EPS15L1, EPS8L3, ERAL1, ERBB3, ERCC1, ERCC8, ERGIC2, ERGIC3, ERICH1, ERLEC1, ERP29, ERVW-1, ESR1, ESR2, ESRP1, ESRP2, ESYT1, ETV6, ETV7, EVI5, EXOC3L4, EXOC6, EXOC6B, EXOC8, EYA3, EZR, F12, F13B, FAAP24, FABP3, FABP6, FADS1, FADS2, FADS3, FAF1, FAIM2, FAM131A, FAM131C, FAM133B, FAM13A, FAM149B1, FAM169A, FAM171A2, FAM180B, FAM184B, FAM216A, FAM222A, FAM222B, FAM228A, FAM228B, FAM234A, FAM47E-STBD1, FAM89B, FANCE, FAR2, FARP2, FARSA, FAT3, FBLN5, FBRSL1, FBXL20, FBXO22, FBXO24, FBXO25, FBXO42, FBXO46, FBXO47, FBXW11, FCGR2A, FCGR3A, FCGRT, FCHO2, FCHSD2, FDPS, FEN1, FES, FGF2, FGF21, FGF5, FGFBP3, FGFR4, FIBIN, FIGNL1, FIMP1, FKBP5, FKBP6, FLI1, FLOT2, FLT3LG, FMO5, FN3K, FN3KRP, FNBP1L, FNBP4, FNDC3B, FNDC4, FNDC9, FOXA2, FOXA3, FOXH1, FOXN4, FOXO1, FRS3, FRYL, FSAF1, FSCN3, FTO, FTSJ3, FUBP1, FUBP3, FURIN, FUT1, FXR2, FZD4, FZD9, G6PC2, GAA, GAB2, GAD2, GADD45GIP1, GALNS, GALNT2, GAR1, GATAD1, GATAD2A, GATM, GBA1, GBGT1, GCC1, GCDH, GCK, GCKR, GCSAML, GDF11, GDF2, GDF5, GDPD3, GEMIN7, GFI1, GFM2, GFOD2, GFY, GGA1, GGCX, GGT1, GGT5, GH1, GH2, GHR, GHSR, GIGYF1, GIGYF2, GINS3, GIP, GIPC2, GIPR, GIT2, GJA1, GLB1L, GLDN, GLIS1, GLIS3, GLMN, GLMP, GLP1R, GLT8D1, GLTP, GMIP, GML, GMPR, GMPR2, GNA12, GNA15, GNAO1, GNAS, GNAT2, GNAT3, GNB2, GNG2, GNL3, GNPAT, GOLPH3L, GOLT1B, GON4L, GOSR2, GOT1, GP1BA, GP9, GPAM, GPATCH8, GPBP1L1, GPC5, GPER1, GPN1, GPN3, GPR155, GPR4, GPR75, GPR75-ASB3, GPR78, GPR84, GPSM1, GPT, GRB10, GRHL1, GRK6, GRM4, GRPEL1, GSDMA, GSDMC, GSS, GSTM1, GSTM2, GSTM5, GSTT2, GSTT2B, GTF2B, GTF2E2, GTF2H5, GTF3C2, GTPBP4, GUCD1, GXYLT1, GYS1, GYS2, H1-1, H1-10, H1-2, H1-3, H1-4, H1-6, H2AC1, H2AC11, H2AC12, H2AC20, H2AC21, H2AC4, H2AC6, H2AC7, H2AC8, H2AX, H2BC1, H2BC11, H2BC12, H2BC21, H2BC3, H2BC5, H2BC9, H3C1, H3C2, H3C3, H3C4, H3C6, H3C7, H3C8, H4C1, H4C2, H4C3, H4C4, H4C5, H4C6, H4C7, H4C8, H4C9, HAPLN4, HAVCR1, HBA1, HBA2, HBM, HBQ1, HBS1L, HBZ, HCAR1, HCAR2, HCAR3, HCN3, HCN4, HCRTR2, HDAC5, HDAC9, HECTD4, HEPHL1, HERPUD1, HEYL, HFE, HGFAC, HHATL, HHEX, HHIP, HIC1, HIC2, HIF1AN, HIF3A, HIGD1A, HINFP, HIRIP3, HJURP, HMBS, HMCES, HMG20A, HMGA1, HMGA2, HMGCR, HNF1A, HNF1B, HNRNPH3, HNRNPR, HOOK2, HORMAD1, HOXB1, HOXB2, HOXB3, HOXB4, HOXB5, HOXB6, HP, HPCAL4, HPDL, HPN, HPR, HPS1, HPSE2, HS1BP3, HS3ST4, HSD17B11, HSD17B13, HSD17B14, HSD17B6, HSF1, HSPA6, HSPA8, HTR2B, HVCN1, IAPP, ICAM2, IDE, IDI1, IDI2, IFT172, IFT20, IFT81, IGF1, IGF1R, IGF2, IGF2BP2, IGF2R, IGFBP4, IGFBP7, IGFL1, IGFL2, IGFL4, IHH, IKZF1, IKZF3, IKZF4, IL17RC, IL23A, IL25, IL36RN, IL38, IL40, IL4I1, IL6, IL6R, ILF3, ILRUN, IMP3, IMPA2, INA, INCA1, INO80E, INPP5A, INPP5D, INPP5E, INS, INS-IGF2, INSL6, INSR, INTS10, INTS3, IP6K3, IPO4, IQGAP2, IRAK2, IRF2BP1, IRF3, ISCA2, IST1, ISY1, ISY1-RAB43, ITGA1, ITGA2B, ITGA6, ITGA7, ITGB3, ITIH1, ITIH3, ITIH4, ITPKC, ITPR1, ITPR3, ITSN2, IVL, IZUMO1, IZUMO1R, JAK2, JHY, JMJD1C, JPH1, KANK1, KANK2, KANK4, KANSL1, KAT2B, KAT5, KBTBD4, KCNK3, KCNN3, KCNQ1, KCNQ5, KCNT2, KCTD10, KCTD13, KCTD17, KCTD20, KCTD21, KGD4, KHK, KIAA0232, KIAA1671, KIAA2013, KIF11, KIF1C, KIF9, KIFC1, KIFC2, KIFC3, KLC1, KLC4, KLF1, KLF14, KLF2, KLHDC3, KLHDC7B, KLHL18, KLHL27, KLHL40, KLHL8, KLRG1, KMT5A, KPNA2, KPNB1, KRABD1, KRTCAP2, KRTCAP3, KSR2, KXD1, KYAT3, L3MBTL3, LARP4B, LASP1, LCAT, LCE6A, LCORL, LCT, LDAH, LDHAL6A, LDHB, LDLR, LEF1, LEMD2, LEP, LGALS1, LHX3, LHX5, LIMD2, LIN28B, LIPC, LIPG, LITAF, LLGL1, LMAN1L, LMAN2, LMF2, LMNA, LMO7, LMTK1, LMTK2, LOXL2, LPA, LPAR2, LPCAT3, LPIN3, LPL, LRATD2, LRCH4, LRIT3, LRMDA, LRP2, LRP4, LRPAP1, LRRC10B, LRRC14, LRRC36, LRRC37A2, LRRC3C, LRRC46, LRRC75A, LRRC75B, LTBP1, LTBP2, LTBP3, LUC7L, LY6K, LY75, LY75-CD302, LYN, LYZL6, M6PR, MACF1, MACO1, MADD, MAEA, MAN2A2, MAN2C1, MANBA, MAP1B, MAP1LC3A, MAP2K6, MAP3K12, MAP3K19, MAP3K20, MAP3K3, MAP4K2, MAPK14, MAPK3, MAPKAPK5, MAPRE3, MAPT, MARK3, MARK4, MARVELD3, MAST1, MAST2, MAT2A, MAU2, MCAM, MCC, MCL1, MCM6, MCU, MDP1, MEA1, MECOM, MED1, MED20, MED22, MED24, MEF2B, MEN1, METAP1, METAP1D, MEX3A, MFAP2, MFN2, MFRP, MIA, MIEF2, MIF, MIGA1, MIIP, MINDY1, MINK1, MIP, MKLN1, MLEC, MLXIPL, MMAB, MMACHC, MMP15, MMP19, MMP24, MMP9, MNAT1, MOGAT2, MOS, MOSPD3, MOV10, MPDU1, MPG, MPHOSPH10, MPHOSPH9, MPRIP, MPST, MPV17, MRC1, MROH2A, MRPL10, MRPL14, MRPL2, MRPL33, MRPS16, MRPS31, MRTFA, MSANTD1, MSL2, MSS51, MSTO1, MT1E, MT1F, MT1G, MT1H, MT1X, MT2A, MT3, MT4, MTCH2, MTF2, MTHFD1, MTHFD2L, MTMR11, MTNR1B, MTRFR, MTTP, MTX1, MUC1, MUC8, MUSTN1, MUTYH, MVK, MXD3, MXI1, MYB, MYBPC2, MYBPC3, MYBPHL, MYH14, MYH6, MYH7, MYL2, MYL3, MYL6, MYL6B, MYL7, MYMK, MYO15A, MYO1B, MYO1H, MYO3A, MYO5B, MYO9B, MYOF, MYOZ1, MYPOP, MYRF, N4BP2L1, NAA25, NABP2, NACA, NAGS, NANOS2, NARS2, NASP, NBEAL2, NCAN, NCAPG, NCAPH2, NCLN, NCOA1, NCOA2, NCOA4, NCOA5, NCOA6, NCOA7, NCOR2, NDFIP1, NDUFA13, NDUFAF2, NDUFAF7, NDUFB1, NDUFS3, NECAB3, NECTIN2, NEDD4L, NEDD8, NEDD8-MDP1, NEGR1, NEIL1, NEK4, NEK8, NELFCD, NEO1, NEXN, NFATC1, NFATC3, NFKB1, NFS1, NHEJ1, NHERF4, NHSL1, NID2, NIPBL, NIPSNAP3A, NIPSNAP3B, NISCH, NKAIN1, NKPD1, NKX1-1, NKX2-3, NLK, NLRC5, NLRP6, NLRX1, NME4, NOA1, NOL12, NOMO1, NOSIP, NOSTRIN, NOTCH1, NOVA2, NPC1, NPC2, NPEPPS, NPFF, NPIPA1, NPPC, NPR3, NPRL3, NPTX1, NR1D1, NR1H4, NR2C2AP, NRBF2, NRBP1, NREP, NRG4, NRN1L, NRXN2, NSD1, NSMAF, NSUN5, NT5C1A, NT5C2, NT5DC2, NTAN1, NUCLEOLIN, NUDT13, NUDT3, NUDT5, NUDT6, NUP155, NUP160, NUP210L, NUP37, NUP93, OAS1, OAS2, OAS3, OASL, OBP2B, OCIAD1, OCIAD2, ODAD3, ODF4, OGFOD1, OGFOD2, OIT3, OPA3, OR10A7, OR10P1, OR10X1, OR10Z1, OR2AP1, OR2K2, OR2W3, OR4F21, OR6C6, OR6C68, OR9K2, ORAI1, ORM1, ORM2, ORMDL3, OST4, OTUD4, OTUD7B, OTX1, OVCA2, OVCH1, P2RX4, P2RX7, P4HA1, PA2G4, PABPC4, PACSIN1, PADI2, PAFAH1B2, PAH, PAIP2B, PAN2, PANX1, PAPPA2, PAPSS2, PAQR6, PARD6A, PARPBP, PARVB, PASK, PAX4, PAX8, PBLD, PBRM1, PBX4, PBXIP1, PCCB, PCGF6, PCIF1, PCNX3, PCOLCE, PCSK5, PCSK6, PCSK7, PCSK9, PDAP1, PDCD11, PDE10A, PDE3A, PDE3B, PDE4D, PDE8A, PDIA5, PDK1, PDX1, PDXDC1, PDXP, PEAK1, PEMT, PEPD, PEX1, PEX12, PEX6, PFAS, PFDN6, PFN1, PFN3, PGAP6, PGC, PGS1, PHAF1, PHB2, PHC1, PHETA1, PHF1, PHF12, PHF20, PHLPP2, PI4KA, PIEZO1, PIF1, PIGS, PIGU, PIH1D1, PIK3R3, PILRA, PILRB, PIP4K2B, PIP5K1B, PIP5KL1, PITPNC1, PITPNM2, PIWIL3, PKD2, PKD2L1, PKLR, PKN2, PKN3, PLA2G12B, PLA2G15, PLA2R1, PLAG1, PLB1, PLBD2, PLCE1, PLCG1, PLCL2, PLD2, PLEKHG1, PLEKHO2, PLG, PLLP, PLN, PLOD1, PLTP, PLXDC1, PMCH, PMEL, PMF1, PMF1-BGLAP, PMFBP1, PMPCA, PMVK, PNMA8B, PNPLA3, POC5, POLD1, POLD2, POLDIP2, POLK, POLR2B, POLR2E, POLR2H, POLR3K, POM121, POMC, POMGNT1, POP7, POU2F3, PPA2, PPARA, PPARD, PPHLN1, PPM1D, PPM1G, PPM1J, PPM1M, PPP1CC, PPP1R13B, PPP1R16A, PPP1R37, PPP1R3C, PPP2R3A, PPP2R5D, PPP3CB, PPP4C, PPTC7, PRDM14, PRDM6, PRDX1, PREB, PRELID1, PRELID3B, PRICKLE1, PRICKLE2, PRICKLE4, PRIM1, PRKAB2, PRKACB, PRKAR1B, PRKCE, PRKD3, PRKG2, PRLR, PRMT1, PRMT7, PROCA1, PRR12, PRR29, PRR30, PRR5-ARHGAP8, PRRG2, PRSS23, PRUNE1, PSCA, PSD4, PSKH1, PSMA1, PSMA5, PSMB10, PSMB6, PSMC3, PSMC5, PSMD1, PSMD13, PSMD3, PSMD6, PSME3IP1, PSME4, PSRC1, PSTPIP1, PTCD1, PTCH1, PTGES3, PTGIR, PTH1R, PTH2, PTK7, PTPMT1, PTPN11, PTPN14, PTPN23, PTPN3, PTPN6, PTPN9, PTPRC, PTPRH, PTPRJ, PTPRK, PTPRN, PTRH2, PTRHD1, PXN, PXT1, PYGM, PYGO2, PYM1, PYROXD1, PYROXD2, PYY, QPCT, QPCTL, QSOX2, QTGAL, QTRT1, R3HCC1, R3HDM1, RAB11FIP3, RAB24, RAB2B, RAB34, RAB3GAP1, RAB3IL1, RAB40B, RAB43, RAB4B, RAB5B, RABGGTA, RAD17, RAD23A, RAD9B, RAET1L, RAI1, RALGDS, RALGPS2, RANBP10, RAPGEF4, RAPSN, RASA2, RASAL1, RASAL2, RASD1, RASGRP2, RASIP1, RASL10B, RASSF6, RBFOX1, RBFOX3, RBKS, RBM12, RBM19, RBM39, RBM48, RBMS2, RBMXL1, RBP3, RBPMS, RCL1, RCN3, RCOR1, RDM1, RECQL, RECQL4, REEP3, REEP5, RELA, RELB, RESP18, REST, RETREG2, REX1BD, REXO4, RFC2, RFLNA, RFT1, RFXANK, RGL2, RGL3, RGS12, RGS14, RGS17, RHBDF1, RHBG, RHCE, RHD, RHOC, RIC8A, RILPL2, RIMBP3C, RIOK3, RIPOR1, RITA1, RMC1, RMDN1, RNASEH1, RNASEH2A, RNASEH2C, RNF146, RNF167, RNF181, RNF212B, RNF213, RNF214, RNF26, RNF41, RNF6, RNFT1, ROMO1, RORA, RPAP2, RPEL1, RPGRIP1, RPH3A, RPIA, RPL10A, RPL13A, RPL17, RPL17-C18orf32, RPL22L1, RPL23, RPL23A, RPL41, RPL5, RPL6, RPL7A, RPRML, RPS10, RPS10-NUDT3, RPS11, RPS18, RPS26, RPS6KB1, RPS7, RPTOR, RRAS, RRAS2, RRBP1, RREB1, RRH, RRN3, RRP36, RSPH6A, RSPO3, RSPRY1, RSRP1, RTBDN, RTN4RL1, RTP2, RTRAF, RUFY2, RUFY4, RUNDC3B, RUNX2, RUSC1, RUVBL2, RXRG, RYBP, RYK, S100A12, S100A3, S100A4, S100A5, S100A6, S100A7A, S100A9, S1PR4, SACK1B, SACK1C, SAE1, SAG, SAMM50, SAP25, SARM1, SARNP, SART1, SAT2, SAXO4, SBF2, SBNO1, SBNO2, SCAF1, SCAMP2, SCAMP3, SCAND1, SCAP, SCARB1, SCD, SCD5, SCGB1A1, SCGB1C1, SCGN, SCIMP, SCN1B, SCN4A, SCN5A, SCO2, SCRN2, SCRN3, SCRT1, SCUBE3, SDCBP, SDF2, SDF2L1, SDHB, SDIM1, SDR16C5, SDS, SEC16A, SEC16B, SEC31B, SELENOP, SELPLG, SEMA3C, SEMA3G, SENP3, SERAC1, SERINC2, SERPINA3, SERPINA5, SERPIND1, SERPINF1, SERPINF2, SERPINH1, SESN2, SET, SETD2, SETDB1, SF1, SF3B4, SFMBT1, SFTPB, SFXN2, SFXN5, SGSH, SGSM1, SGSM2, SGSM3, SH2B3, SH3BGRL2, SH3BP1, SH3BP2, SH3PXD2A, SHBG, SHC1, SHE, SHMT1, SHROOM3, SIDT1, SIDT2, SIGLEC1, SIGLEC11, SIK3, SIN3A, SINHCAF, SIPA1, SIRPA, SIRT3, SIX1, SIX2, SIX3, SIX4, SIX5, SIX6, SKIC8, SLC12A3, SLC12A4, SLC12A5, SLC12A9, SLC14A1, SLC14A2, SLC17A1, SLC17A2, SLC17A3, SLC17A4, SLC17A7, SLC22A11, SLC22A12, SLC22A2, SLC22A3, SLC22A7, SLC23A3, SLC25A11, SLC25A12, SLC25A15, SLC25A16, SLC25A28, SLC26A11, SLC26A8, SLC27A3, SLC28A2, SLC2A11, SLC2A2, SLC2A6, SLC30A3, SLC30A8, SLC33A2, SLC34A1, SLC35D4, SLC35F1, SLC39A12, SLC39A13, SLC39A5, SLC44A2, SLC46A1, SLC4A1, SLC4A1AP, SLC50A1, SLC52A1, SLC5A6, SLC68A1, SLC6A13, SLC7A1, SLC7A13, SLC7A6, SLC7A6OS, SLC7A9, SLC8B1, SLC9A5, SLC9B1, SLC9B2, SLCO1A2, SLCO1B1, SLCO1B3, SLCO1C1, SLFN12L, SLFN14, SMARCA4, SMARCC2, SMARCD2, SMG5, SMG6, SMIM29, SMPD3, SMPDL3B, SNAP29, SNAPC4, SND1, SNF8, SNRNP25, SNRNP40, SNRNP70, SNRPA, SNRPD2, SNRPD3, SNTA1, SNUPN, SNX13, SNX17, SNX33, SNX9, SOCS2, SORT1, SOX15, SOX9, SP100, SP9, SPACDR, SPAG4, SPAG5, SPAG7, SPATA21, SPATA2L, SPATA3, SPATA31H1, SPATA33, SPC24, SPC25, SPCS1, SPDEF, SPECC1L, SPI1, SPIB, SPICE1, SPINK2, SPMAP1, SPMIP8, SPMIP9, SPOUT1, SPP1, SPPL2A, SPPL3, SPR, SPRTN, SPRYD3, SPTA1, SPTBN1, SPTY2D1, SPX, SREBF1, SRP19, SRPK1, SRR, SRSF3, SSBP3, SSH1, SSR2, ST3GAL4, ST6GALNAC4, ST6GALNAC6, ST7L, STAB1, STAG1, STAM, STARD10, STAT2, STC1, STEAP1B, STH, STIMATE, STIMATE-MUSTN1, STK16, STK38, STK39, STKLD1, STN1, STRADA, STRIP1, STXBP6, SUFU, SUGP1, SUOX, SUPT16H, SUPT3H, SUPT6H, SUPT7L, SURF1, SURF2, SURF4, SURF6, SUSD2, SV2A, SV2C, SVOP, SWAP70, SWSAP1, SYCE2, SYCE3, SYF2, SYMPK, SYN3, SYNGAP1, SYNJ2, SYT11, SYT5, SYT7, SYTL3, SZRD1, TAC3, TADA2B, TAF11, TAF4, TAF5, TAF6, TAF8, TAF9, TAFA3, TAGLN, TANGO6, TAOK2, TAPBP, TARBP2, TARS2, TASOR, TAT, TBC1D13, TBC1D14, TBC1D16, TBC1D17, TBC1D32, TBC1D4, TBCD, TBKBP1, TBL2, TBX2, TBX5, TBX6, TBXT, TCEA3, TCF21, TCF23, TCF7L1, TCHP, TCP11, TCTN1, TDRD10, TDRD15, TDRD9, TDRP, TEAD3, TECPR1, TECTB, TEDC1, TERT, TESK2, TET1, TET2, TEX35, TFAP2B, TFAP2D, TFDP2, TFEB, TFR2, TFRC, TGFB2, TGM1, TH, THBS3, THEMIS, THOC1, THOC7, THPO, THRA, THRB, TIMD4, TIMELESS, TIMM23, TIMM29, TINF2, TIPE3, TLCD1, TLCD2, TLCD3B, TLCD5, TLR9, TM4SF4, TM6SF2, TM9SF1, TMC6, TMC8, TMED1, TMED5, TMEM101, TMEM116, TMEM119, TMEM121, TMEM131L, TMEM150A, TMEM150C, TMEM171, TMEM174, TMEM18, TMEM181, TMEM214, TMEM219, TMEM236, TMEM258, TMEM266, TMEM270, TMEM50A, TMEM59L, TMEM63B, TMEM69, TMEM72, TMEM79, TMEM97, TMPRSS11A, TMPRSS6, TMT1B, TMUB2, TNFAIP1, TNFAIP2, TNFRSF13B, TNFSF12, TNFSF12-TNFSF13, TNFSF13, TNKS2, TNNC1, TNNI3, TNNT1, TNPO1, TNRC6B, TNRC6C, TNS2, TOE1, TOM1L2, TOMM40, TOMM6, TONSL, TOP1, TOP3A, TOX4, TPCN1, TPM3, TPPP3, TRAF3, TRAF4, TRAFD1, TRAPPC6A, TRIB1, TRIM22, TRIM36, TRIM38, TRIM46, TRIM5, TRIM50, TRIM54, TRIM58, TRIM67, TRIM8, TRIP11, TRMT10A, TRMT61A, TRPC4AP, TRPM7, TRPM8, TRPS1, TRPV4, TSACC, TSEN15, TSG101, TSNAXIP1, TSPAN1, TSPAN16, TSPAN3, TSR1, TSSK4, TSSK6, TST, TTBK1, TTK, TUBA4A, TUBB1, TUBD1, TULP1, TULP4, TWF2, TXNL4B, TYMP, UBA52, UBAP2, UBE2D3, UBE2E2, UBE2L3, UBE2Q2, UBE2Z, UBE3B, UBTF, UBXN2B, UBXN4, UCHL3, UCN, UEVLD, UGT1A1, UGT1A10, UGT1A3, UGT1A4, UGT1A5, UGT1A6, UGT1A7, UGT1A8, UGT1A9, ULBP1, ULK3, UNC119B, UNCX, UNG, UPB1, UQCC1, UQCC2, UQCC5, USB1, USP1, USP14, USP24, USP30, USP33, USP35, USP39, USP40, USP49, USP50, USP54, USP6, USP8, UVRAG, UVSSA, VAMP5, VAMP8, VEGFA, VHL, VHLL, VMA12, VMP1, VPS13C, VPS29, VPS37D, VPS52, VPS9D1, VRK3, VTN, WASHC2C, WASHC3, WBP1L, WDR46, WDR70, WDR72, WDR81, WFS1, WHRN, WIPF2, WIPI1, WNT2B, WNT3, WNT4, WNT8B, WNT9B, WWP1, WWTR1, XKR6, XKR8, XRCC3, YAF2, YDJC, YIPF2, YJEFN3, YKT6, YPEL2, YPEL3, YY1AP1, ZAR1L, ZBED8L, ZBTB20, ZBTB22, ZBTB38, ZBTB39, ZBTB41, ZBTB42, ZBTB7B, ZBTB9, ZC3H10, ZC3H4, ZC3HAV1, ZCCHC17, ZCRB1, ZCWPW1, ZDHHC1, ZDHHC19, ZEB1, ZER1, ZFAND2B, ZFAND4, ZFAT, ZFHX3, ZFP3, ZFP90, ZFPM2, ZFTRAF1, ZFYVE21, ZHX3, ZKSCAN5, ZMIZ1, ZMIZ2, ZMYND15, ZNF143, ZNF19, ZNF23, ZNF232, ZNF296, ZNF318, ZNF319, ZNF322, ZNF335, ZNF366, ZNF385A, ZNF394, ZNF436, ZNF444, ZNF473, ZNF512, ZNF513, ZNF594, ZNF596, ZNF638, ZNF655, ZNF750, ZNF76, ZNF787, ZNF789, ZNF800, ZNF821, ZNF827, ZNRD2, ZPR1, ZRANB3, ZSCAN25, ZSWIM5, ZSWIM6, ZZZ3
Column: mmc5.xlsx-S6_Gene_mapping-Unnamed_2

Paper: PMC9903843 (part 2 of 3)
